Source: Rummagene, which extracts columns of genes from supplementary tables. Genes are given as human symbols even where the study used another organism, and not in the table's order.

Genes (35): ACADM ACADS ACADVL AKR1D1 ALDH5A1 ANGPTL3 APOA4 APOA5 BDH2 CEL CIDEA CPT1A CPT1B CYP46A1 ECH1 ECHS1 GLA HACL1 HADHB HAO1 HAO2 HSD17B11 HSD17B14 HSD17B6 NEU3 PLA2G15 PLA2G4B PLA2G4C PNPLA3 PPARA PPARD PPT1 PRDX6 SMPD3 SMPD4
Column: ncomms4584-s1.pdf-4-Unnamed_0; ncomms4584-s1.pdf-4-Gene
Caption: Supplementary InformationSupplementary Figures 1-8 and Supplementary Tables 1-14

Genes (38): ACADM ACADS ACADVL AKR1D1 ALDH5A1 ANGPTL3 APOA4 APOA5 BDH2 CEL CIDEA CPT1A CPT1B CYP46A1 ECH1 ECHS1 GLA HACL1 HADHB HAO1 HAO2 HSD17B11 HSD17B14 HSD17B6 NEU3 PLA2G15 PLA2G4B PLA2G4C PNPLA3 PPARA PPARD PPT1 PRDX6 SMPD3 SMPD4 STS UGT2B4 YWHAH
Column: ncomms4584-s1.pdf-6-Gene
Caption: Supplementary InformationSupplementary Figures 1-8 and Supplementary Tables 1-14

Genes (6): CEL PLA2G15 PLA2G4B PLA2G4C PNPLA3 SMPD3
Column: ncomms4584-s1.pdf-10-Gene_name
Caption: Supplementary InformationSupplementary Figures 1-8 and Supplementary Tables 1-14

Paper: PMC3988804
